Paper: PMC9746664
Source: Rummagene, which extracts columns of genes from supplementary tables. Genes are given as human symbols even where the study used another organism, and not in the table's order.

Column: ACR2-4-1004-s002.xlsx-ST7_IPA-shared_upstream-Upstream_regulator
Caption: Pyrosequencing assays were then designed as previously described (5) for 7 of the top **1**  Table S1 Supplementary Tables  Click here for additional data file
Genes (175): ABCC9 ACOD1 ACVR1 ADAMTS13 AGA AGT ASAH1 ASH1L ATOH7 BRD2 BRD4 CACNA1D CACNB2 CACNB3 CACNB4 CCAR1 CD2AP CDC7 CDK2 CFTR CHMP4C CHRM4 CIDEA CISD1 CLOCK COPS4 CREB1 CSF2 CTNNB1 DDX28 DEPDC1 DLST DNMT3A DYRK2 E2F3 EGF ELK1 EPHA8 ERG ESR1 ESR2 ESRRA FAS FOS FOXE1 FOXF1 FOXI1 FOXN3 GAP43 GAST GFAP GH2 GLI1 GLI3 GNA15 GNE GPLD1 GPS2 GRHL2 GRM3 GRN GTF2B GTF2H4 HAP1 HDAC4 HIVEP3 HOXA10 HOXA13 HOXA3 HOXB8 HTR6 HTT ID2 IL4 KDM1A KLF2 KRAS LAMA4 LAMTOR5 LDB1 LMO2 LYL1 MAD1L1 MAPK8 MAPK9 MAPKAPK5 MAPT MBNL2 MBNL3 MCM2 MCM3 MCM7 MED1 MED21 MED7 MEOX2 MIB2 MIIP MKI67 MYOCD NEUROG1 NFX1 NHLRC1 NLRX1 NME2 NMI NOCT NR3C1 NUP155 NYX ORC1 ORC2 OSM P4HTM PAM PARG PAX6 PFKFB4 PHF19 PI16 PLK1 PPP1R14B PRKAG3 PROC PSMC3 PSMD4 PTPRB RBM3 RGS4 RNASEH2B RPA1 RPS6KA2 RPS7 RUNX1 SCT SDC4 SIX4 SLC17A7 SLC22A5 SLC6A4 SMAD3 SP3 SPP1 SPTLC1 SRF SSTR3 STAM STEAP3 TAB2 TCF7 TCF7L2 TET3 TFAP2B TGFB1 TIGAR TLR7 TNFRSF1B TNFSF11 TP53 TP53RK TRAF3 TREM2 TRIM24 TRRAP TTL UBAP1 UHMK1 UPF2 USP33 VAMP7 WNT3A YBX1 YWHAE ZBTB18 ZNF224

Column: ACR2-4-1004-s002.xlsx-ST9_IPA_upstream_all_studies-Unnamed_0
Caption: Pyrosequencing assays were then designed as previously described (5) for 7 of the top **1**  Table S1 Supplementary Tables  Click here for additional data file
Genes (2141): A2M ABCA1 ABCB4 ABCC9 ABL1 ACACB ACER1 ACKR1 ACKR3 ACOX1 ACP3 ACSL4 ACSL5 ACSL6 ACVR1 ACVRL1 ADA ADAM10 ADAM12 ADAM15 ADAM17 ADAM9 ADAMTS13 ADAMTS18 ADAMTS5 ADCY5 ADCYAP1 ADGRE2 ADH5 ADIPOQ ADM ADM2 ADORA2A ADRA1A ADRA1B ADRA1D ADRB1 ADRB2 AEBP1 AFF4 AGO1 AGO2 AGT AHCY AHNAK AHR AHSG AICDA AIM2 AIMP2 AIP AJUBA AK1 AK4 AKAP10 AKIRIN2 AKR1B1 AKR1B10 AKR1C3 AKT1 AKT2 AKT3 ALDH1A1 ALDH1A2 ALDOA ALK ALKBH5 ALOX12 ALX3 AMBRA1 AMH ANG ANGPT1 ANGPT2 ANGPTL3 ANGPTL8 ANK3 ANKH ANKRD1 ANKRD12 ANLN ANO6 ANPEP ANTXR2 ANXA1 ANXA2 ANXA6 ANXA7 AOC3 AP2A2 APC APEX1 APLNR APOC1 APOE APP AR ARAF ARB2A ARF4 ARHGAP21 ARHGAP31 ARHGAP35 ARHGDIA ARHGEF3 ARID1A ARID4A ARID4B ARL6IP5 ARMCX3 ARNT ARNT2 ARSB ASAH1 ASCL1 ASGR2 ASXL1 ASXL2 ATF2 ATF4 ATF6 ATF7 ATG5 ATG7 ATM ATN1 ATOX1 ATP1B3 ATP5F1A ATP7A ATXN1 ATXN2 AXIN1 B3GAT2 BACH2 BAG1 BAG6 BAHCC1 BARHL2 BATF BAZ1A BCAN BCAR1 BCL10 BCL11A BCL11B BCL2L1 BCL2L11 BCL6 BCL6B BCOR BCR BDKRB1 BDNF BGLAP BGN BHLHE40 BIRC5 BLOC1S5 BLTP3A BMAL1 BMI1 BMP10 BMP2 BMP4 BMP6 BMP7 BMPER BMPR1A BMPR1B BMPR2 BNIP3L BRAF BRAP BRCA1 BRD2 BRD4 BRINP1 BRMS1 BSCL2 BTC BTK BTNL2 BTRC BUD23 C1GALT1 C1QA C3AR1 C5 CA9 CACNA1C CACNA1D CACNA2D1 CACNB2 CACNB3 CALCA CALCOCO1 CALML3 CALR CAMK1 CAMK2B CAMK4 CAMKK1 CAMKK2 CAPNS1 CASR CASS4 CASZ1 CAT CAV1 CAVIN1 CBFA2T3 CBFB CBL CBX2 CBX7 CBX8 CCAR1 CCAR2 CCDC22 CCDC62 CCL2 CCL5 CCN1 CCN2 CCN3 CCN4 CCN5 CCND1 CCNE1 CCNH CCNT1 CCR1 CCR2 CD163 CD24 CD274 CD28 CD300LF CD36 CD38 CD40 CD40LG CD44 CD53 CD82 CD9 CDC25A CDCA2 CDCP1 CDH1 CDH11 CDH13 CDHR1 CDK19 CDK20 CDK2AP1 CDK4 CDK5 CDK6 CDK7 CDK9 CDKL2 CDKN1A CDKN1B CDKN2A CDKN2C CDX2 CDX4 CEACAM1 CEBPA CEBPB CEBPD CELF1 CENPN CENPU CERS2 CFTR CGA CHADL CHD4 CHD7 CHI3L1 CHIT1 CHMP4C CHRM4 CHRNA3 CHRNA9 CHUK CIC CIDEC CIP2A CIRBP CISH CITED2 CLCA2 CLCN1 CLDN5 CLDN7 CLEC11A CLEC1B CLEC4G CLIC4 CLOCK CLTRN CLU CMA1 CNGA3 CNGB3 CNOT3 CNR1 CNTF COG7 COL17A1 COL18A1 COL1A1 COL1A2 COL4A1 COL4A3 COL5A1 COL6A1 COL9A1 COLQ COMMD1 COMMD3 COMMD3-BMI1 COMMD5 COMMD9 COP1 COPS4 COPS8 COPZ1 CPEB4 CPT1B CPT2 CPXM1 CR1L CREB1 CREBBP CREBZF CREM CRH CRHR1 CRHR2 CRKL CRTC1 CRTC2 CRTC3 CRX CRYAB CSDE1 CSF1 CSF2 CSF3 CSGALNACT1 CSNK2A1 CSNK2A2 CST4 CST5 CTBP1 CTF1 CTLA4 CTNNAL1 CTNNB1 CTR9 CTSB CTSG CUL2 CUL3 CUL4B CUL7 CUX1 CX3CL1 CX3CR1 CXCL12 CXCL13 CXCL3 CXCL5 CXCL8 CXCR2 CXCR4 CXXC4 CYBA CYLD CYP11B1 CYP11B2 CYP19A1 CYP1B1 CYP26A1 CYP27A1 CYP2C9 CYP2J2 CYP4A11 CYP4F2 CYP51A1 CYSLTR1 DAAM2 DAB2IP DAG1 DAZ2 DBI DBX1 DCLK1 DCN DCX DDI2 DDIT3 DDR2 DDX28 DDX4 DECR1 DEF6 DEK DEPDC1 DES DGCR8 DHH DHX36 DHX9 DIAPH3 DICER1 DIDO1 DIO1 DIO3 DKK1 DKK2 DLGAP3 DLL1 DLL4 DLX1 DLX2 DLX5 DLX6 DMD DMP1 DMRT1 DNAJA3 DNAJB1 DNAJB4 DNASE2 DNM1L DNMT1 DNMT3A DNMT3B DOCK8 DOK3 DPY30 DRD2 DRD3 DSC2 DSCAM DSCAML1 DSPP DTX1 DUSP1 DUSP4 DVL2 DYRK1B DYRK2 DYSF E2F3 EBF1 EBF2 ECM1 ECSIT EDN1 EED EEF2K EFEMP1 EFNA1 EFNA2 EFNA3 EFNA4 EFNA5 EFNB1 EFNB2 EGF EGFLAM EGFR EGLN1 EGLN2 EGR1 EGR2 EGR3 EHD3 EHMT1 EIF2AK3 EIF2B5 EIF3A EIF3E EIF3F EIF4E EIF4G2 EIF6 ELAVL4 ELF1 ELF2 ELF3 ELF4 ELF5 ELK1 ELL2 ELN ELOB ELOVL3 ELOVL5 EMD EN1 ENG ENPP2 ENPP7 ENTPD5 EOMES EP300 EPAS1 EPB42 EPCAM EPHA2 EPHB4 EPHB6 EPO ERBB2 ERBB3 ERBB4 ERBIN ERCC3 ERCC4 ERF ERFE ERG ERN1 ERP29 ERVW-1 ESR1 ESR2 ESRP1 ESRRA ETS1 ETS2 ETV1 ETV4 ETV5 EVA1C EXOC3L1 EXOSC3 EXT1 EZH2 F2 F2R FABP2 FADD FAF1 FAF2 FAIM2 FAM120B FAM13A FANCC FANCD2 FAS FASLG FBN1 FBXL12 FBXO11 FBXO32 FBXO46 FBXW8 FERMT2 FERMT3 FEV FEZF2 FFAR1 FFAR3 FGF1 FGF10 FGF18 FGF19 FGF2 FGF21 FGF4 FGF7 FGF8 FGF9 FGFR1 FGFR2 FGFR3 FH FHL2 FITM2 FKBP10 FKBP1B FKBP5 FKRP FLCN FLI1 FLT1 FMN1 FMOD FMR1 FN1 FNDC3B FNDC5 FNIP1 FOS FOSL1 FOXA1 FOXA2 FOXC1 FOXC2 FOXD3 FOXE1 FOXF1 FOXF2 FOXL2 FOXM1 FOXN3 FOXO1 FOXO3 FOXO4 FOXP1 FOXP3 FREM1 FREM2 FRMD6 FRS2 FSHB FSHR FST FSTL1 FTO FUNDC1 FUT4 FUT8 FYB1 FYN FZD2 FZD6 FZD7 FZD8 FZR1 GAB2 GABARAP GABARAPL1 GABARAPL2 GABPA GADD45A GADD45B GAL3ST1 GALNS GALNT3 GALNT4 GALNT6 GAN GAP43 GAS2L3 GAS7 GATA1 GATA2 GATA3 GATA4 GATA6 GBP1 GBX2 GCG GDF11 GDF2 GDF9 GFAP GFI1 GFI1B GH2 GIP GJA1 GJB1 GJB6 GLB1 GLCCI1 GLDN GLI1 GLI2 GLI3 GLIS1 GLIS2 GMNN GNA12 GNA14 GNA15 GNAQ GNAS GNB1 GNB2 GNE GNL3 GNMT GNRH1 GOLGA3 GP1BB GPC1 GPD1 GPER1 GPI GPLD1 GPNMB GPR174 GPR37L1 GPR68 GPRC6A GPS2 GPX8 GRB10 GRB14 GREM1 GRHL3 GRIN1 GRIN3A GRK2 GRK5 GRM2 GRM5 GRN GRPR GRSF1 GSE1 GSK3B GSN GSR GSTM5 GSTO1 GTF2B GTPBP4 GUCA2B H1-5 H1-6 H2BC17 H3C14 HAND1 HAND2 HAP1 HAS2 HAVCR1 HBEGF HCAR1 HDAC1 HDAC2 HDAC3 HDAC4 HDAC5 HDAC7 HDAC8 HECTD2 HELLS HEMK2 HEPH HES5 HESX1 HEXIM1 HEY1 HEY2 HEYL HGF HGS HIC1 HIF1A HIF3A HIPK1 HIPK2 HIVEP1 HIVEP3 HK2 HLA-A HMG20A HMGA1 HMGA2 HMGXB4 HMMR HMOX1 HNF1B HNF4A HNF4G HNRNPA2B1 HNRNPAB HNRNPH1 HNRNPK HNRNPR HNRNPU HOMER2 HOXA10 HOXA11 HOXA13 HOXA2 HOXA3 HOXA7 HOXA9 HOXB1 HOXB3 HOXB5 HOXB7 HOXB9 HOXC11 HOXC6 HOXC9 HOXD1 HOXD10 HOXD13 HOXD3 HOXD4 HOXD8 HOXD9 HPGD HPR HR HRAS HSD11B1 HSD11B2 HSD17B4 HSF1 HSF4 HSP90AA1 HSPA5 HSPA9 HSPB2 HSPB8 HSPE1 HTATIP2 HTR2B HTRA1 HTT HUWE1 HYAL1 HYDIN IBSP ICAM1 ICMT ID1 ID2 ID3 ID4 IDH1 IFI6 IFNAR1 IFNB1 IFNG IFNGR1 IFT20 IGF1 IGF1R IGF2 IGF2BP1 IGF2R IGFBP1 IGFBP2 IGFBP3 IGSF1 IGSF11 IHH IKBKB IKBKG IKZF1 IKZF2 IKZF3 IL10 IL10RA IL11RA IL12B IL13 IL15 IL17A IL18 IL1A IL1B IL2 IL21 IL21R IL23R IL24 IL25 IL27RA IL2RB IL3 IL32 IL33 IL4 IL4R IL5 IL6 IL6R IL7 IL7R ILF3 ILK ING1 INHA INHBA INPP4B INS INSC INSIG1 INSR INVS IPMK IQGAP2 IRF4 IRF6 IRF8 IRS1 IRS2 ISG15 ISL1 ISLR ITGA11 ITGA5 ITGA6 ITGAL ITGAV ITGB1 ITGB2 ITGB3 ITGB4 ITGB5 ITGB6 ITGBL1 ITK JAG1 JAK2 JAK3 JAKMIP1 JARID2 JMJD1C JUN JUNB JUP KAT2A KAT2B KAT5 KAT6A KCNA3 KCNIP3 KCNJ12 KCNQ2 KCTD11 KDM1A KDM2B KDM3A KDM3B KDM4A KDM4C KDM5B KDM8 KDR KEAP1 KHDRBS1 KHDRBS2 KIF1B KIF21A KIF26A KIF3A KIRREL1 KISS1R KIT KITLG KL KLF1 KLF11 KLF15 KLF17 KLF2 KLF3 KLF4 KLF5 KLF6 KLF9 KLHL13 KLHL21 KLHL40 KLHL9 KLRC3 KMT2A KMT2D KMT5A KMT5B KNG1 KPNA2 KPNA4 KRAS KREMEN1 KREMEN2 KRIT1 KRT18 KRT19 L3MBTL1 LAMA2 LAMA4 LAMB1 LAMC1 LAMC2 LAMP2 LAMTOR5 LAPTM4B LARGE1 LAS1L LASP1 LATS1 LATS2 LBX1 LCN2 LCOR LDB1 LDLR LEF1 LEP LEPR LGALS3 LGALS8 LGR4 LGR5 LHCGR LHX1 LIF LILRB1 LIMS1 LIMS2 LIN28A LIN28B LIPE LIPG LLGL2 LMNA LMNB1 LMO2 LMX1B LNX2 LOX LOXL1 LPIN1 LPL LRIG1 LRP1 LRP4 LRP5 LRP8 LRRC17 LSP1 LTBP1 LTF LYL1 LYN LYPD6 MACROH2A1 MAD2L1 MAF MAFB MAGEA11 MALT1 MAML1 MAOA MAP1S MAP2K1 MAP2K2 MAP2K3 MAP2K6 MAP2K7 MAP3K1 MAP3K10 MAP3K14 MAP3K20 MAP3K7 MAP3K8 MAP4K1 MAP4K4 MAPK1 MAPK12 MAPK14 MAPK3 MAPK7 MAPK8 MAPK9 MAPKAP1 MAPKAPK2 MAPT MASTL MAVS MAX MB MBD3 MBNL1 MBNL2 MBNL3 MBOAT7 MBTD1 MBTPS1 MC1R MCF2 MCL1 MDFI MDM2 MDM4 ME1 MECOM MECP2 MED1 MED13 MED13L MED17 MED21 MED4 MED7 MEF2A MEF2C MEF2D MEIS1 MEIS2 MEN1 MEOX1 MEOX2 MERTK MESP1 MESP2 MEST MET METTL14 METTL21C METTL3 MEX3A MFAP2 MFAP4 MGAT1 MGAT3 MIA MIB2 MICU1 MIEF2 MIF MIGA2 MIIP MINDY1 MITF MKNK1 MKX MLIP MLLT11 MLLT3 MLYCD MMP1 MMP11 MMP12 MMP14 MMP2 MMP7 MMP8 MMP9 MN1 MNT MPL MRAS MRPL52 MRTFA MRTFB MS4A1 MSC MSGN1 MSI2 MSTN MSX1 MT3 MTA1 MTA3 MTARC2 MTDH MTF2 MTOR MTSS1 MTTP MUC13 MUC3A MUC4 MUSK MXD1 MYB MYBL2 MYC MYCBP2 MYCN MYD88 MYF6 MYH10 MYLK MYO6 MYOC MYOCD MYOD1 MYPN MYRF MYT1L MZF1 N4BP1 NAA10 NAMPT NANOG NBEAL2 NCK1 NCOA1 NCOA2 NCOA3 NCOA4 NCOA5 NCOR2 NDP NDRG1 NDUFA13 NEDD4L NEDD9 NELFB NEO1 NET1 NEUROD2 NEUROD6 NEUROG1 NEUROG2 NEUROG3 NF1 NFASC NFAT5 NFATC1 NFATC2 NFE2L2 NFIB NFIC NFIX NFKB1 NFKB2 NFKBIA NFKBIB NFYB NFYC NGEF NGF NKAP NKX1-2 NKX2-1 NKX2-3 NKX2-5 NKX3-1 NKX3-2 NLRX1 NME3 NMNAT1 NOC2L NOCT NOD2 NOG NONO NOP2 NOSTRIN NOTCH1 NOTCH2 NOTCH3 NOX1 NOX4 NPAS2 NPFF NPHS1 NPLOC4 NPM1 NPPB NPPC NPR1 NPTX1 NQO1 NR0B2 NR1H2 NR1H3 NR1H4 NR1I3 NR2E1 NR2F2 NR3C1 NR3C2 NR4A1 NR4A2 NR4A3 NR6A1 NRAS NRBP2 NRCAM NRDE2 NREP NRF1 NRG1 NRG2 NRG4 NRIP1 NRL NRP1 NRXN1 NSD2 NSRP1 NSUN6 NTF4 NTHL1 NTNG2 NTRK2 NUCLEOLIN NUDT21 NUMB NUMBL NUP153 NUP155 NUP62 NUPR1 NXF3 NYX OBP2B OFD1 OGA OGT OLIG2 OLR1 OPN3 OPN4 OPRM1 OS9 OSM OSMR OSTF1 OSTM1 OTUB1 OTUD6A OTUD7B OTX1 OTX2 OVOL1 OXSR1 OXTR P2RX7 P2RY14 P4HA1 P4HB PAF1 PAK1 PAK2 PAK4 PAM PAPPA PARD6A PARG PARP1 PARPBP PAX2 PAX3 PAX5 PAX6 PAX7 PAX9 PBLD PBX1 PBX3 PCBP1 PCDH11Y PCGF2 PCGF5 PCYT1A PCYT2 PDCL3 PDE3A PDE4D PDE5A PDGFB PDGFC PDGFRB PDIA4 PDK1 PDK4 PDLIM2 PDLIM7 PDPK1 PDPN PDX1 PDYN PDZK1IP1 PECAM1 PELP1 PER1 PF4 PFKFB3 PGK1 PGR PHC2 PHEX PHF1 PHF2 PHF8 PHIP PHLDA1 PHLPP1 PHLPP2 PI16 PIAS1 PIAS3 PIBF1 PIK3C2A PIK3CA PIK3R1 PIK3R2 PIK3R5 PIK3R6 PIM1 PINK1 PITX2 PIWIL1 PIWIL2 PIWIL4 PKD1 PKM PKNOX1 PKNOX2 PLA2G6 PLAC1 PLAG1 PLCD1 PLCG1 PLCG2 PLCL1 PLD2 PLG PLIN2 PLIN5 PLK1 PLK3 PLN PLPP3 PML PMS2 PNKD PNPLA2 PNPT1 POMC POR POSTN POU4F1 POU5F1 PPARA PPARD PPARG PPARGC1A PPARGC1B PPID PPIF PPIP5K1 PPM1A PPM1D PPP1CA PPP1R13B PPP1R13L PPP1R14B PPP1R1B PPP1R9B PPP2R5C PPP2R5E PPP3CA PPP3CB PPP3R1 PPP5C PRAME PRDM1 PRDM5 PRDM8 PRELID1 PREX1 PRG2 PRKAA1 PRKAA2 PRKACA PRKACB PRKAG3 PRKAR1A PRKCA PRKCB PRKCD PRKCE PRKCQ PRKD1 PRKN PRL PRLR PRMT1 PRMT7 PRNP PROC PROKR1 PROX1 PRPF19 PRR13 PRRX1 PSEN1 PSEN2 PSMB11 PSMB2 PSMD14 PSMD4 PSME3 PTBP3 PTCH1 PTCH2 PTCHD4 PTEN PTF1A PTGER4 PTGS2 PTH PTH1R PTHLH PTK2B PTN PTOV1 PTP4A1 PTP4A3 PTPN1 PTPN3 PTPN6 PTPRB PTPRE PTPRG PTPRJ PTPRR PTPRU PUM1 PUM2 PURA PUS1 PXDN QKI RAB1A RAB1B RAB23 RAB27A RAC1 RAC2 RAD21 RAD51AP1 RAD51C RADIL RAF1 RALBP1 RAMAC RANBP10 RANBP2 RANBP3L RANBP9 RAP1GAP RAPGEF3 RAPGEF4 RARA RARB RARG RASSF1 RASSF8 RB1 RB1CC1 RBBP8 RBCK1 RBL2 RBM14 RBM17 RBM20 RBM3 RBM39 RBP1 RBP7 RBPJ RC3H1 RCAN1 RCE1 RECK REL RELA RELB RELN REST RET RETNLB RFNG RGL1 RGS1 RGS18 RGS2 RGS4 RHCG RHO RHOA RHOB RHOBTB2 RHOH RHOJ RHOV RIC8B RIF1 RIGI RIOX1 RIPK2 RIPK4 RLIM RNASEH2B RND3 RNF111 RNF138 RNF181 RNF187 RNF2 RNF31 RNF41 RNF8 ROCK1 ROCK2 ROR1 ROR2 RORA RORC RPA1 RPAP3 RPL11 RPL13A RPLP0 RPN2 RPS6 RPS6KA4 RPS6KA5 RPS6KB1 RPS6KB2 RPSA RPTOR RRM2 RSPO1 RTKN RTN4 RUNX1 RUNX2 RUNX3 RUVBL1 RXFP2 RXRA RXRB RYBP RYK RYR2 S100A1 S100A10 S100A3 S100A4 S100A8 S100A9 S1PR4 SALL4 SAMSN1 SART1 SASH1 SATB1 SATB2 SAV1 SBDS SCARB1 SCD SCD5 SCN10A SCNN1B SCNN1G SCX SDC2 SELP SELPLG SEMA4C SEMA7A SENP2 SENP7 SERPINA3 SERPINB5 SERPINC1 SERPINE1 SERPINF1 SETBP1 SETD2 SETDB1 SF1 SF3B2 SFN SFRP1 SFTPA1 SFTPA2 SGCB SGCD SGK1 SGSM1 SH2B3 SH3BP2 SHH SHOX2 SIAH1 SIGMAR1 SIM1 SIN3A SIRT1 SIRT3 SIRT6 SIX1 SIX2 SIX5 SKA3 SKI SKIC2 SKP2 SLAMF7 SLC15A4 SLC16A2 SLC17A7 SLC18A2 SLC22A5 SLC25A10 SLC25A12 SLC25A13 SLC27A2 SLC29A1 SLC2A10 SLC2A11 SLC2A3 SLC2A4 SLC30A3 SLC30A5 SLC30A7 SLC40A1 SLC48A1 SLC4A1 SLC4A2 SLC4A5 SLC6A3 SLC6A4 SLC8A1 SLIT2 SMAD1 SMAD2 SMAD3 SMAD4 SMAD5 SMAD6 SMAD7 SMARCA2 SMARCA4 SMARCA5 SMARCB1 SMARCC1 SMARCD3 SMC1A SMO SMURF1 SMURF2 SMYD3 SNAI1 SNAI2 SNAP91 SNCA SNCG SND1 SNIP1 SNX27 SOCS1 SOCS7 SOD1 SOD2 SOD3 SOX1 SOX10 SOX11 SOX13 SOX17 SOX2 SOX3 SOX4 SOX5 SOX6 SOX7 SOX8 SOX9 SP1 SP110 SP3 SP4 SP6 SP7 SPACA6 SPAG9 SPARC SPDEF SPHK2 SPIB SPIN1 SPINDOC SPINT1 SPINT2 SPP1 SPRY1 SPRY2 SPTAN1 SPTBN1 SPTLC1 SPZ1 SQLE SRA1 SRC SRD5A1 SRD5A2 SRF SRGN SRRM1 SRSF3 SS18 SSRP1 ST3GAL4 ST6GAL1 ST8SIA4 STAM STAMBPL1 STAR STAT1 STAT3 STAT4 STAT5A STAT5B STAT6 STC1 STEAP3 STIM1 STING1 STK11 STK24 STK26 STK3 STK38 STK4 STOX1 STRA6 STRN STUB1 STX12 STX3 STX4 STX6 SUCNR1 SUCO SUFU SULF1 SULF2 SUMO1 SUPT16H SUPT5H SUV39H1 SUZ12 SYK SYN1 SYN2 SYNCRIP SYNJ2BP SYTL4 SYVN1 TAB1 TACC3 TAF1C TAF4 TAF4B TAF7L TAL1 TARBP2 TARDBP TAS1R2 TASP1 TBK1 TBL1X TBL1XR1 TBP TBR1 TBX1 TBX21 TBX5 TBXT TCF12 TCF15 TCF20 TCF21 TCF3 TCF4 TCF7 TCF7L2 TCOF1 TDP2 TEAD1 TEAD2 TEAD3 TEAD4 TEF TENM1 TENT2 TENT4B TERT TET1 TET2 TET3 TFAP2A TFAP2B TFAP2C TFAP4 TFCP2L1 TFEC TFR2 TFRC TG TGFA TGFB1 TGFB1I1 TGFB2 TGFB3 TGFBR1 TGFBR2 TGM2 THBS1 THBS2 THEMIS2 THPO THRA THRB THRSP THY1 TICAM1 TIGIT TIMP1 TIMP3 TLE1 TLL1 TLR3 TLR4 TLR7 TLX1 TMEM178A TMEM184A TMPO TMPRSS2 TMSB4X TNC TNF TNFAIP2 TNFAIP8 TNFRSF10A TNFRSF11A TNFRSF11B TNFRSF8 TNFSF10 TNFSF11 TNFSF12 TNFSF13 TNFSF13B TNFSF4 TNFSF8 TNIP2 TNK1 TOB1 TOB2 TOR1A TOX TP53 TP63 TP73 TPM3 TPPP2 TRA TRAF2 TRAF3 TRAP1 TREM1 TREM2 TREX1 TRH TRIB1 TRIB3 TRIM16 TRIM2 TRIM23 TRIM24 TRIM28 TRIM29 TRIM31 TRIM33 TRIM41 TRIM54 TRMT6 TRMT61A TRPC1 TRPM2 TRPS1 TSC1 TSC2 TSC22D3 TSG101 TSHR TSHZ3 TSLP TSN TSPYL5 TSSK3 TTL TTR TUBB1 TWIST1 TWIST2 TXK TXLNA TXNDC5 TXNIP TXNRD1 TYMS UBAP1 UBD UBE2D2 UBE2I UBE2K UBE3A UBIAD1 UCHL1 UCP1 UCP3 UFD1 UHMK1 UHRF2 ULK2 UNC45A UPF1 UPF2 UPK2 UPK3A URGCP USE1 USF2 USP1 USP19 USP2 USP22 USP33 USP37 USP48 USP6 UTP3 UXT VAMP2 VAMP8 VCAM1 VCAN VCL VCP VDR VEGFA VEGFB VEGFD VEZF1 VGLL3 VHL VIM VIPAS39 VPS33B VPS36 VPS37A VSX2 VTI1B VTN VWA8 WAPL WDR4 WDR82 WNT1 WNT10B WNT11 WNT3 WNT3A WNT4 WNT5A WNT5B WNT7A WNT7B WSB1 WT1 WWOX WWTR1 XCL1 XDH XPO5 YAP1 YBX1 YTHDF1 YTHDF3 YWHAB YWHAE YY1 ZAP70 ZBED6 ZBTB10 ZBTB16 ZBTB18 ZBTB7B ZC3H12A ZC3H14 ZDHHC11 ZDHHC17 ZDHHC20 ZDHHC22 ZEB1 ZEB2 ZFAT ZFP91 ZFPM1 ZMIZ2 ZMPSTE24 ZMYND8 ZNF100 ZNF202 ZNF207 ZNF217 ZNF219 ZNF224 ZNF254 ZNF366 ZNF382 ZNF384 ZNF423 ZNF429 ZNF43 ZNF431 ZNF503 ZNF507 ZNF521 ZNF524 ZNF528 ZNF606 ZNF652 ZNF665 ZNF687 ZNF708 ZNF85 ZNF91
